Paper: PMC10926071
Gene lists read by software from the paper's tables and supplementary files (Rummagene). Names were converted to human gene symbols, whatever the organism studied; row order is not kept.

Column: main.nxml-Table_1-Sample_Group
Genes (7): ABCE1, CAPNS1, EIF3D, PRPF8, RPL35, SCLY, SSBP2

Column: main.nxml-Table_2-Gene_name
Genes (11): DAD1, FGF1, KLKB1, OR1G1, PAK1, PITRM1, PJA2, PTPN14, RPS4Y1, S100A1, TCIRG1
